Paper: PMC10873196
Gene lists read by software from the paper's tables and supplementary files (Rummagene). Names were converted to human gene symbols, whatever the organism studied; row order is not kept.

Column: 41388_2023_2930_MOESM1_ESM.docx-2-Oligonucleotide_primers_used_for_cloning_genes_in_this_study
Genes (19): CDC73, CDK12, CTNNB1, CTR9, LEO1, NELFA, NELFB, NELFCD, NELFE, PAF1, POLR2B, POLR2C, POLR2E, POLR2H, RNF20, RNF40, RTF1, SUPT5H, UBE2A

Column: 41388_2023_2930_MOESM1_ESM.docx-5-Oligonucleotide_primers_used_for_qPCR_analysis
Genes (31): ACTB, ASCL2, BMI1, CCNK, CD44, CDC73, CTNNB1, CTR9, EPHB2, ID1, ID3, KRT20, LGR5, MUC1, MUC13, MUC17, MUC2, MUC3A, MUC4, MUC6, MYC, NELFA, NELFE, PAF1, PHLDA1, PROM1, RNF43, SOX9, SPDEF, SUPT4H1, SUPT6H
